Paper: PMC6601617
Source: Rummagene, which extracts columns of genes from supplementary tables. Genes are given as human symbols even where the study used another organism, and not in the table's order.

Column: v1.xml-Table_2-Target
Genes (10): GPNMB CEACAM5 CD74 ENPP3 TACSTD2 EGFR CD19 CD22 DLL3 CD33
